Gene lists read by software from the paper's tables and supplementary files (Rummagene). Names were converted to human gene symbols, whatever the organism studied; row order is not kept.

Genes (13): CD163, IDO1, CD14, CTLA4, FOXP3, CD274, PDCD1LG2, CD4, IFNG, CD3E, CD33, MRC1, CD8A
Column: CAC2-40-3-s001.docx-0-Gene
Caption: Supplementary Figure S1. IHC analysis of IDO1 in cancer cells and TIICs, and CD8 in TILs. (A) Representative specimens demonstrating IDO1 expression in PSCC at different staining grade (negative (0), weak (1), moderate (2) and strong staining (3)). IDO1 expression level in cancer cells was presented by H‐score (the sum of each intensity grade multiplied by its corresponding percentage). (B) Representative specimens showing IDO1 expression in TIICs (upper panel) and CD8 expression in TILs (lower panel). The expression level was showed as IHC staining percentage. Abbreviations: IDO1, indoleamine 2,3‐dioxygenase 1; CD8, cluster of differentiation 8; TIIC, tumor‐infiltrating immune cell; TIL, tumor‐infiltrating lymphocyte; IHC, immunohistochemistry; PSCC, penile squamous cell carcinoma. Supplementary Figure S2. The relationship between IDO1 expression and Try metabolism in PSCC. (A) The correlation between IDO1 expression in cancer cells and serum Kyn concentration. (B) The correlation between IDO1 expression in cancer cells and serum Trp concentration. (C) The correlation between IDO1 expression in cancer cells and KTR. (D) The correlation between IDO1+ TIIC density and serum Kyn concentration. (E) The correlation between IDO1+ TIIC density and serum Trp concentration. (F) The correlation between IDO1+ TIIC density and serum KTR. Abbreviations: IDO1, indoleamine 2,3‐dioxygenase 1; PSCC, penile squamous cell carcinoma; Kyn, kynurenine; Trp, tryptophan; KTR, Kyn/Trp ratio; TIIC, tumor‐infiltrating immune cell. Supplementary Figure S3. Kaplan‐Meier analysis for DSS of PSCC patients. Survival analyses were performed based on peripheral blood neutrophil count (A), lymphocyte count (B) and NLR (C). Abbreviations: DSS, disease‐special survival; TIL, tumor‐infiltrating lymphocytes; CD8, cluster of differentiation 8; NLR, neutrophil to lymphocyte ratio. Supplementary Figure S4. The relationships of CD8+ TIL density and IDO1 protein level or catalytic activity in PSCC. (A) The correlation between CD8+ TIL density and IDO1 H‐score in PSCC cancer cells. (B) The correlation between CD8+ TIL and IDO1+ TIIC density in PSCC cancer cells. (C) The correlation between CD8+ TIL density and serum Kyn concentration. (D) The correlation between CD8+ TIL density and serum Trp concentration. (E) The correlation between CD8+ TIL density and KTR. Abbreviations: IDO1, Indoleamine 2,3‐dioxygenase 1; CD8, cluster of differentiation 8; Kyn, kynurenine; Trp, tryptophan; TIIC, tumor‐infiltrating immune cell; KTR, Kyn/Trp ratio. Supplementary Table S1. Sequences of the primers used for semi‐quantitative real‐time PCR in this study. Supplementary Table S2. Clinicopathological characteristics of 114 patients with penile squamous cell carcinoma  Click here for additional data file

Paper: PMC7163927
